Source: Rummagene, which extracts columns of genes from supplementary tables. Genes are given as human symbols even where the study used another organism, and not in the table's order.

Genes (9): RB1 CDKN2A GAPDH IFI27 CCNA2 CDK4 CDK2 CCNE1 CCND1
Column: pone.0127668.s003.docx-0-Gene_name
Caption: (Clontech, Inc.) to generate standard amplification curve. The primers for amplification are listed in **S2 Table**  Primer sequences for quantitative real-time RT-PCR.(DOCX)  Click here for additional data file

Paper: PMC4447340
